Gene lists read by software from the paper's tables and supplementary files (Rummagene). Names were converted to human gene symbols, whatever the organism studied; row order is not kept.

Genes (237): ENPP4 UGT1A1 TESK2 ATP6V0E2 UGT1A6 ATP5MF MEI1 TPRKB ACOT6 SQLE RAD54L LRRC41 MIF IL18 TPRX2 MAST2 ZSCAN25 LURAP1 SLC22A9 GSTT2B LIN52 SLC18B1 FAAH TTC28 CYP2D6 RECQL PDK2 ACOT2 ABCG1 DNAJC1 STAG3 NTN5 GSTT2 HEATR4 PDAP1 SLC22A24 NFIL3 CYP3A7 DGKD PDLIM1 HTRA1 TRIM4 KANSL1L ZCWPW1 USP40 INTS5 ZNF789 QPCT SNU13 SREBF2 UGT1A4 CYP2C18 HMGCS1 SLCO1B1 TCF20 PLA2G4C NAT8 RASIP1 NSUN4 SPX ZNF394 PILRB BCO2 FUT2 ACOT1 PIK3R3 FBXO41 BSPH1 SELENOW PRDX1 FADS2 SULT2B1 ACOT4 MROH2A SMOX ABCA1 FADS3 SLC45A2 CACNA1I TMEM140 FADS1 ATP11B UGT1A8 UGT2B7 UGT2B11 UGT1A9 CNPY4 EFCAB14 WBP2NL FLT1 PANX2 PHETA2 XBP1 NDUFA6 BSCL2 ZSCAN21 PLAAT3 CA11 UGT1A7 ZKSCAN5 RRP7A ARPC1B RAB11FIP5 DESI1 RRAGA SKP2 CRX NAGA RPE CYP4F2 DCTN1 LGALS12 CABP5 CYP2C8 PVRIG AMACR SEPTIN3 CYP3A5 CYREN INSIG1 SLC22A10 DHCR24 EML3 UGT3A1 DGUOK MMP11 CPSF4 CENPM SCD TBC1D12 TMEM258 BEST1 ZNF655 KLKB1 C2orf78 DCAF4 DNAL1 CYP4V2 CYP3A4 CENPQ MYRF UGT2B17 LAMTOR4 FTH1 PAPLN ACTG2 LMBRD2 ZFYVE1 MKNK1 CD164 DDTL CYP27A1 SREBF1 ALDOC TMPRSS11E RBM25 R3HCC1L SULT2A1 SPEF2 CCDC17 CAPSL ZNF605 MTHFD2 ATP5MF-PTCD1 MT2A STX7 SLC22A25 DUSP11 NOC3L ZBED8L SLC35A5 ATPAF1 MUTYH MMUT IQCH GAL3ST4 PARVB CYP2C9 CYP39A1 IL7R ZNF70 STAMBP MOB3C PLA2G7 CYP2C19 SMDT1 VNN1 ZKSCAN1 PTCD1 ISCA2 SLC25A27 GOLT1B VNN2 MPHOSPH6 GLYATL3 BUD31 PRKCB FEN1 SDR42E1 FDFT1 PNMA1 ALMS1 DIXDC1 PSEN1 PYROXD2 C1QTNF3 DDT PRADC1 CHCHD10 POMGNT1 ACADL SPHK2 UPB1 CCT7 L3MBTL2 SLCO1A2 CCDC134 NUMB HVCN1 RGL4 COQ6 CYP4F12 HELLS ARPC1A TEF HSD17B14 UGT1A10 KLHL27 UQCRH CCDC117 ENPP5 WDR91 CCDC88B MAMSTR HPS1 AP4M1 TMEM223
Column: 13059_2021_2413_MOESM14_ESM.xlsx-table_S13-Unnamed_2
Caption: associated with 368 metabolic features from UM, respectively (Fig. 3, Additional files 13 and **14**)  Additional file 14. Table S13

Genes (242): CYP2D6 SCD CCDC17 LGALS12 FUT2 SPEF2 FDFT1 TMEM140 PRDX1 ZNF789 NTN5 HELLS PIK3R3 UGT3A1 ALMS1 SLC25A27 MUTYH NAGA PDK2 TEF SLC18B1 VNN2 BSCL2 SDHD PARVB CYREN GSTT2B UGT1A10 SELENOW CPSF4 MMUT ABCA1 STAMBP SLC45A2 DDTL DNAL1 UGT1A8 HSD17B14 SPX ZSCAN21 MTHFD2 SLC35A5 CCDC117 FLT1 CHCHD10 ATP11B CACNA1I CCDC134 ZKSCAN1 SLC22A10 ZKSCAN5 FADS2 DIXDC1 HVCN1 SMOX ARPC1A RRP7A RRAGA CYP2C19 UQCRH RECQL SPHK2 PNMA1 CYP3A5 PDAP1 ZBED8L CD164 COQ6 QPCT UGT1A4 UGT2B7 CNPY4 L3MBTL2 NOC3L SNU13 ZNF655 MIF FTH1 CCDC88B INTS5 UGT1A7 RPE MYRF CA11 UGT1A5 LMBRD2 LAMTOR4 KLKB1 ZNF394 GSTT1 UGT1A3 TBC1D12 FADS1 ACACA PHETA2 WBP2NL SMDT1 UPB1 RAD54L R3HCC1L ZFYVE1 INSIG1 ALDOC IL18 MKNK1 SLCO1B1 TMPRSS11E HEATR4 NSUN4 MROH2A TPRX2 DESI1 LIN52 ISCA2 CYP3A7 ATP5MF UGT1A6 SKP2 CYP2C18 AP4M1 ATP5MF-PTCD1 UGT1A1 PAPLN TCF20 TESK2 KLHL27 GLYATL3 CABP5 NDUFA6 ZCWPW1 PRKCB KANSL1L FBXO41 BUD31 PLAAT3 BCO2 LURAP1 RASIP1 SLC22A25 TMEM258 SLC22A9 MAST2 ATPAF1 ZNF70 AMACR CYP4F12 CAPSL DDT C2orf78 ENPP4 PDLIM1 C1QTNF3 ACADL IL7R SDR42E1 CCT7 USP40 BSPH1 CYP27A1 PANX2 PRADC1 NFIL3 MOB3C ACOT2 IQCH SREBF1 SULT2B1 CRX GSTT2 TRIM4 STX7 SQLE MEI1 FEN1 NAT8 DGUOK ACOT1 CENPM SLC22A24 WDR91 MAMSTR CCDC163 GAL3ST4 ENPP5 FADS3 ACOT6 PTCD1 CYP2C8 HTRA1 MMP11 RAB11FIP5 UGT2B17 BEST1 POMGNT1 EFCAB14 DNAJC1 RGL4 ABCG1 CYP4F2 PYROXD2 HPS1 PLA2G7 CYP2C9 DHCR24 MT2A SREBF2 DUSP11 TPRKB NUMB CENPQ PLA2G4C PILRB ARPC1B ACOT4 CYP3A4 DGKD ZNF605 UGT2B11 CYP4V2 DCTN1 VNN1 CYP39A1 UGT1A9 XBP1 HMGCS1 ATP6V0E2 EML3 FAAH PSEN1 ZSCAN25 SLCO1A2 LRRC41 STAG3 DCAF4 RBM25 MPHOSPH6 SULT2A1 ACTG2 TMEM223 GOLT1B PVRIG TTC28
Column: 13059_2021_2413_MOESM14_ESM.xlsx-table_S13-Unnamed_3
Caption: associated with 368 metabolic features from UM, respectively (Fig. 3, Additional files 13 and **14**)  Additional file 14. Table S13

Genes (86): GLYATL3 UGT2B17 GBA3 TPRX2 FADS2 ZKSCAN5 HEATR4 AMACR SLC22A10 PDAP1 MYRF MROH2A UGT1A6 UGT1A7 CYP2C9 MYL1 TMEM258 CYP39A1 ACADL LURAP1 NOC3L ALMS1 NUMB SDR42E1 SLCO1A2 VNN1 LOXL4 UGT1A1 UGT3A1 CYP3A4 UGT3A2 ATP5MF-PTCD1 BSPH1 WBP2NL ACOT4 ARPC1A UGT1A9 NSUN4 SLCO1B1 CRX UQCRH CYP4F2 TBC1D12 HELLS PTCD1 C1QTNF3 CYP2C8 ARPC1B CYP2C19 CPSF4 ATP5MF LRRC41 UGT2B7 SULT2A1 ZBED8L HPS1 NAT8 FADS3 KANSL1L ACOT2 DUSP11 POMGNT1 SLC22A9 FAAH BUD31 FADS1 RPE ZNF789 SEPTIN3 CYP3A7 CYP2C18 CYP3A5 SLC22A24 ACOT6 TMEM225B IL7R TMPRSS11E RAD54L UGT1A4 SLC22A25 UGT1A8 CAPSL BCO2 PYROXD2 UGT1A10 GSTT2B
Column: 13059_2021_2413_MOESM19_ESM.xlsx-table_S18-Unnamed_1
Caption: the 29 mQTL regions, 38 were non-synonymous or stop gain/loss (Additional files 18 and **19**)  Additional file 19. Table S18

Genes (90): ZNF789 FADS3 GSTT4 MROH2A UGT1A8 LURAP1 PTCD1 ATP5MF UGT1A7 TPRX2 HELLS TMEM258 KANSL1L RPE VNN1 SULT2A1 ACOT2 C1QTNF3 SLCO1B1 UGT1A5 ZKSCAN5 UGT2B7 ZBED8L CYP2C8 CRX PDAP1 LOXL4 POMGNT1 SDR42E1 UGT1A10 CYP4F2 PYROXD2 CYP2C9 FAAH UGT1A3 LRRC41 ARPC1A UGT1A9 HEATR4 GSTT2B CYP2D7 MYL1 WBP2NL SLC22A24 ARPC1B ACOT6 CAPSL UQCRH GBA3 UGT1A6 NAT8 ACOT4 NUMB GLYATL3 NOC3L CYP2C19 UGT1A1 TMEM225B SLC22A25 RAD54L FADS1 SLC22A10 ACADL SLC22A9 UGT3A2 CYP2C18 CYP39A1 CYP3A4 CYP3A7 MYRF CPSF4 BCO2 NSUN4 UGT1A4 IL7R FADS2 HPS1 ATP5MF-PTCD1 CYP3A5 DUSP11 ALMS1 UGT3A1 BSPH1 SLCO1A2 TBC1D12 TMPRSS11E AMACR BUD31 UGT2B17 SDHD
Column: 13059_2021_2413_MOESM19_ESM.xlsx-table_S18-Unnamed_5
Caption: the 29 mQTL regions, 38 were non-synonymous or stop gain/loss (Additional files 18 and **19**)  Additional file 19. Table S18

Paper: PMC8259168
